Paper: PMC3813815
Gene lists read by software from the paper's tables and supplementary files (Rummagene). Names were converted to human gene symbols, whatever the organism studied; row order is not kept.

Column: ol-06-05-1439.nxml--Gene_name
Caption: the up- and downregulated genes in the CD24+ versus CD24− cells are presented in **Table II**  Fold difference of gene expression between the CD24+ and CD24− cellsACTBTIMP4KISS1RCXCL12APCFGFR4TNFSF10CXCR4TSHRIGF1MMP13IL8RBTIMP3MMP2SSTR2CCL7FN1HGFGNRH1TRPM1CST7MMP9CDH11SYKCTSL1CTSKITGA7MMP3COL4A2MMP11MMP10MCAMKISS1ETV4FLT4MYCL1ITGB3NR4A3EPHB2RORBMMP7MTSS1METAP2TP53SMAD2HPSEHPRT1CDH1IL18CHD4PNNSRCPLAURRB1PTENMYCVEGFAMGAT5NME2FAT1DENRRPSACDKN2AMETTIMP2MTA1IL1BEWSR1SMAD4KRASTGFB1TCF20CTNNA1NME1RPL13ABRMS1SETNF2MDM2NME4HRASCTBP1GAPDHCD82HTATIP2CD44B2MFXYD5
Genes (6): CXCL12, CXCR4, GAPDH, MMP13, MMP2, MMP9

Column: ol-06-05-1439.nxml--Gene
Genes (88): ACTB, APC, B2M, BRMS1, CCL7, CD44, CD82, CDH1, CDH11, CDKN2A, CHD4, COL4A2, CST7, CTBP1, CTNNA1, CTSK, CTSL, CXCL12, CXCR2, CXCR4, DENR, EPHB2, ETV4, EWSR1, FAT1, FGFR4, FLT4, FN1, FXYD5, GAPDH, GNRH1, HGF, HPRT1, HPSE, HRAS, HTATIP2, IGF1, IL18, IL1B, ITGA7, ITGB3, KISS1, KISS1R, KRAS, MCAM, MDM2, MET, METAP2, MGAT5, MMP10, MMP11, MMP13, MMP2, MMP3, MMP7, MMP9, MTA1, MTSS1, MYC, MYCL, NF2, NME1, NME2, NME4, NR4A3, PLAUR, PNN, PTEN, RB1, RORB, RPL13A, RPSA, SET, SMAD2, SMAD4, SRC, SSTR2, SYK, TCF20, TGFB1, TIMP2, TIMP3, TIMP4, TNFSF10, TP53, TRPM1, TSHR, VEGFA
